Paper: PMC8439085
Source: Rummagene, which extracts columns of genes from supplementary tables. Genes are given as human symbols even where the study used another organism, and not in the table's order.

Column: 12882_2021_2445_MOESM2_ESM.xlsx-CRFvsNC-Unnamed_7; 12882_2021_2445_MOESM1_ESM.xlsx-CRFvsNC-Unnamed_5
Caption: The whole process consists of nine steps (Fig. 1 A). A total of 1**2**  Additional file 2: Table S2. Significantly differential expression lysine crotonylation between the CRF and NC
Genes (272): EIF4A1, RPL13, CAP1, MMRN1, INF2, SERPINA1, PLEK, HSPA8, MYL12A, GMFG, ANXA2, CD47, MDH1, PLBD1, ARHGDIA, TPM3, FGA, ARPC2, CAPZB, PSME2, RAD23A, MGLL, ARPC1B, MPST, ACTR3, ITGB3, PRDX5, GPD2, NUCLEOLIN, MTPN, UTRN, HSPA5, PRKCSH, CAND1, SERPINB1, STIP1, BCAP31, GRB2, H2AC6, CCT5, F13A1, ARL8B, SAR1A, RCC2, APOA2, PARK7, GSS, S100A6, PPP2R1A, PSMA7, WDR1, CFL1, ATP6V1B2, H2AC14, RAC1, RAB1B, CAPZA2, DCTN2, SNCA, SLC25A3, HSP90AA1, SLC25A6, BZW1, LCN2, TPI1, TUBB, CCT7, GAPDH, HNRNPU, PARVB, KTN1, DNM1L, NCF2, RAB14, CAPZA1, YWHAE, S100A8, TUBA4A, MMP8, OLFM4, ILK, ANXA5, HSPD1, COX5B, UBASH3B, PRPS1, AP2A1, CTSS, HBD, SOD1, CLC, CNDP2, PGAM1, BPI, CD36, MYH14, HNRNPD, PSMA4, TBXAS1, PPIB, EHD1, FERMT3, LCP1, HNRNPA2B1, PRDX6, PIP4K2A, RGS19, STXBP2, CORO1A, VDAC3, STIM1, EHD3, UGP2, ALDOA, EIF3J, PGK1, TKT, ANXA1, FKBP1A, CD9, XRCC5, ERLIN2, SNRPG, S100A4, HK1, SPTB, ACTN1, COTL1, MYH9, MYL6, RHOA, LDHA, UFC1, FHL1, RTN3, TBCA, IMMT, EEF2, FGB, AKR1B1, THBS1, DIAPH1, YARS1, TLN1, VCL, PRKCB, ANXA4, LTA4H, ANXA6, GSTO1, ARHGDIB, TAGLN2, AP3D1, USP14, BLVRB, IQGAP1, ACTN4, CDA, SPTBN1, S100A12, EZR, DBNL, LIMS1, YWHAG, TF, CDC42, CLIC1, YWHAH, ACTR2, P4HB, KIF26B, CAMP, RNH1, GPI, CCT2, PDLIM1, TPM4, HP, ADH5, RAB32, PPIA, FLNA, RAN, RTN4, ARPC5, PTPRC, WBP2, ENO1, CBR1, TMED4, HSP90AB1, PSMA1, ADSS2, A2M, BIN2, APOB, TALDO1, PLEC, MCTS1, HSPB1, TPM1, MAPRE2, PSTPIP2, LDHB, CAT, ESYT1, CAPNS1, IDH2, HNRNPF, ARCN1, RAP1B, YWHAZ, SLC2A3, STOM, YWHAB, SPTA1, KIF5B, HLA-A, ANXA3, MPO, PRKACB, HBA1, MSN, CCT8, XPO1, EEF1G, CLTC, FTL, MYL1, LTF, ROCK2, FGG, CS, BLVRA, ARPC3, HADH, CALR, PGD, CA2, CALM1, TUBA1C, CORO1C, HMGCL, ATP2A3, ACTG1, HSPA1B, PECAM1, RASA3, S100P, S100A11, HBB, ITGA2B, MNDA, PDIA3, PPBP, YWHAQ, PDIA4, RSU1, PPP3R1, HNRNPA1, S100A9, GDI2, H4C1, CANX, HSP90B1, PRDX2, PKM, C3, ANXA11, TXN, CA1, VIM
